Gene lists read by software from the paper's tables and supplementary files (Rummagene). Names were converted to human gene symbols, whatever the organism studied; row order is not kept.

Genes (10): KLK6, KLK8, KLK10, KLK15, KLK5, KLK4, KLK13, KLK14, KLK11, KLK7
Column: 12935_2020_Article_1350.nxml--KLK_type; 12935_2020_Article_1350.nxml--Subgroup
Caption: substantial heterogeneity existed in the studies assessing OS, subgroup analysis was carried out (Table **4**)  Results of subgroup analysis of studies for evaluating OSEthnicityCaucasianAsianKLK memberKLK4KLK5KLK6KLK7KLK8KLK10KLK11KLK13KLK14KLK15Detection methodqRT-PCRIHCELISA

Paper: PMC7310231
